Source: Rummagene, which extracts columns of genes from supplementary tables. Genes are given as human symbols even where the study used another organism, and not in the table's order.

Genes (401): ABCB6, ABCC8, ACKR3, ACSM3, ACTL6B, ACVR1C, ADAMTS1, ADAMTS9, ADCYAP1, ADRA2A, AGTRAP, ALDOC, ALK, AMFR, AMPH, ANKRD34C, ANKRD36C, ANXA6, AP1S2, AP3B2, APCDD1L, ARG2, ARHGAP28, ARRDC3, ASB9, ASCL2, ATRNL1, B3GALT2, BCAS4, BCL11A, BEST3, BIRC3, BMAL2, BMP5, BPIFC, C14orf132, C1QL1, C22orf42, CA12, CABP7, CACNA2D2, CADPS, CALB2, CAPN13, CAPN8, CASR, CCL26, CCL8, CCNL1, CD200, CD44, CDH17, CDH18, CDH3, CDH6, CDK5R2, CDO1, CEBPD, CFAP107, CFAP95, CFC1, CFC1B, CHGA, CHL1, CHODL, CLDN1, CLDN2, CLGN, CLIP3, CLMN, CNTN1, COL12A1, CPEB1, CPLX1, CPLX2, CPM, CPNE4, CRACD, CREB5, CRH, CRP, CRTAC1, CRYBA2, CTNNA2, CX3CL1, CXADR, CXCL11, CXCL12, CXCL2, CYP27B1, DAB1, DACH2, DAPL1, DCX, DDC, DDX25, DHRS2, DIPK1B, DNAI1, DOCK3, DPP6, DUSP10, DUSP26, DYNC1I1, EDN1, EDN3, EEIG2, EFEMP1, EHF, ELAVL4, ELOVL4, ENAH, ENPP2, ERMN, ERO1B, ESR1, ETS2, ETV7, FAM124A, FAM133A, FAM222A, FBXL16, FBXO32, FFAR4, FGA, FGF13, FGF9, FGG, FGL1, FMN2, FNDC5, FOSL2, FOXA1, FOXC1, FXYD2, G6PC2, GABRB3, GALNT14, GAP43, GAS1, GBP1, GBP2, GDAP1L1, GIPR, GLP1R, GLUL, GNAO1, GNAS, GNG2, GNG4, GPD1, GPM6A, GPR158, GRHL2, GRIA2, GRIA4, GRIN2A, HAPLN4, HHATL, HMGCLL1, HNF4G, HPGD, HRK, HS6ST3, HSD17B14, HSPB6, HTR3A, IAPP, IFI16, IGF2, IGSF1, IL17RD, IL1B, IL1RAP, IL7R, ILDR2, INA, INO80C, INPP4B, INSR, INSYN1, IRS1, IRX3, ITGBL1, JAKMIP1, JAKMIP3, JCAD, KBTBD12, KCNA5, KCNB2, KCNG3, KCNH2, KCNH8, KCNMA1, KCNMB2, KCNN2, KCNQ3, KIF5C, KIRREL1, KIRREL3, KISS1R, KLF7, KLHDC8A, KLHL41, KNDC1, KRT222, L1CAM, LIFR, LIN7B, LINGO2, LMO1, LOC728392, LOX, LOXL4, LPCAT2, LRRC10B, LRRC36, LRRN3, MAGEE2, MAGEL2, MAP1A, MAPK10, MAPT, MCHR1, MEX3D, MLXIPL, MOCOS, MPP2, MS4A8, MTUS2, MYL12A, MYO3A, MYT1L, NAALAD2, NAP1L3, NAP1L5, NCKAP5, NFIB, NIBAN1, NIM1K, NMNAT2, NOTCH2, NOVA1, NPC1L1, NR0B1, NR5A2, NRXN1, NSG1, NSG2, NTNG2, OGDHL, PARVB, PAX6, PCDH20, PCSK1, PCSK1N, PDE10A, PDE8B, PDK4, PDZD2, PIP, PIR, PLCB4, PLCE1, PLCXD3, POPDC3, PPM1E, PPP1R1A, PPP2R2C, PPY, PRPH, PRR18, PRUNE2, PTPN14, PTPRK, PTPRN, PYROXD2, RAB26, RAB39B, RAB3A, RAB3B, RAG1, RALYL, RASD1, RASEF, RASGRP3, RBFOX3, RBM24, RBMS3, RBP4, RFX6, RGS16, RGS22, RGS4, RGS7, RGS9, RIIAD1, RIMBP2, RIMKLA, RIMS2, RIPPLY2, ROBO2, RPH3A, RSPH1, RTL5, RUNDC3A, RXRG, SAMD3, SBK1, SCGN, SCIN, SCN2A, SCTR, SEMA5A, SEZ6L, SGSM1, SH3BP2, SH3GL2, SHISA2, SLC12A2, SLC16A7, SLC16A9, SLC17A6, SLC22A17, SLC25A37, SLC2A2, SLC30A2, SLC30A8, SLC4A8, SLC5A1, SLC6A16, SLC6A17, SMAD9, SNAP25, SNCA, SNCAIP, SOX11, SOX4, SOX9, SPAG16, SPAG6, SPIDR, SPRR1A, SRGAP3, STEAP4, STMN2, STX1A, STXBP1, STXBP5L, SUSD4, SV2A, SVOP, SYN1, SYNGR4, SYP, SYT13, SYT4, SYT7, TAGLN3, TCEAL2, TET3, TFAP2A, TGFB2, TGIF1, THBS1, TMEM108, TMEM132B, TMEM132D, TMEM200A, TMEM217, TMEM37, TMEM63C, TPBG, TPM1, TPPP, TPPP3, TRIB2, TRIM9, TRMT9B, TSPAN1, TUNAR, UBASH3B, UBE2QL1, UCHL1, UNC5D, UNC80, USH1C, UST, VANGL1, VAT1L, WNK4, WSCD2, YBX3, YPEL1, ZC3H12B, ZCCHC18, ZFP36L1, ZNF233, ZNF540, ZNF704, ZPLD1
Column: 125_2017_4500_MOESM2_ESM.xlsx-OD_DE_probesets-Unnamed_2
Caption: In total, 4438 out of 29,529 probe sets, corresponding to 29**7**  (XLSX 88 kb)

Genes (126): ACRBP, ADAM19, ADAMTS17, AGT, ALDOB, ANKRD29, ARG2, ARHGAP22, ARL4C, ASCL2, C3, C3orf70, CALCA, CAPN13, CD44, CDKN1A, CECR2, CH25H, CHD5, CHL1, CLTRN, CNTNAP5, COL1A1, COL4A3, CYP39A1, CYS1, DAB1, DCLK1, DIO2, DKK3, DNM3, DPYD, EEIG2, ELFN1, EPHA3, ERICH5, FAIM2, FBXO32, FFAR4, FOXE1, FRAS1, FTCD, G6PC2, GAD1, GALNT10, GAP43, GRIN2D, HCN4, HHATL, HIP1, HS6ST2, IER3, IGFN1, IL12RB1, IRF8, ITGAM, ITGB2, KCNAB2, KCNE4, KCNH8, LIPG, LY96, MAGI1, MIOX, MLIP, MLPH, MRO, MYCN, MYLK3, NASP, NHLH2, NPAS3, NRG3, NSG1, NTN1, ONECUT2, OXR1, PAPPA, PCDH20, PCOLCE2, PCSK9, PDE4B, PDK4, PDX1, PFKFB2, PLA1A, PPP1R1A, PRIMA1, PRMT2IP, PTPRC, RASGRP1, RDH10, RGS16, RNF6, RPRML, RUNX2, RYR2, SAMSN1, SCTR, SIRPA, SIX2, SLC24A3, SLC26A4, SLC2A2, SLC4A7, SRGN, STAB1, SULF1, TAFA4, TGFBR3, TMED6, TMEM132C, TMEM150C, TMEM37, TNIK, TPH1, TSHR, TSPAN5, TTC39C, UNC5D, VCAN, VWCE, WNT3, ZMAT4, ZNF578, ZNF880
Column: 125_2017_4500_MOESM2_ESM.xlsx-PPP_DE_probesets-Unnamed_2
Caption: In total, 4438 out of 29,529 probe sets, corresponding to 29**7**  (XLSX 88 kb)

Paper: PMC5803296
